Paper: PMC11846587
Source: Rummagene, which extracts columns of genes from supplementary tables. Genes are given as human symbols even where the study used another organism, and not in the table's order.

Column: main.nxml-Table_2-Gene
Genes (20): KIF20A, CENPF, CENPU, MCM6, PBK, BUB1B, MCM4, NUSAP1, MCM3, MCM10, RAD51AP1, EXO1, CEP55, FBXO5, BUB1, BTG1, ECT2, POLA1, CDC45, RRM2
